Paper: PMC11821404
Source: Rummagene, which extracts columns of genes from supplementary tables. Genes are given as human symbols even where the study used another organism, and not in the table's order.

Column: mmc1.xlsx-Sheet1-values_maxLFQ_pep_count__number_of_unique_peptides_identified_per_sample_peptide_counts_all_highest_number_of_unique_peptides_identified_among_samples
Genes (492): A1BG, A2M, ABI3BP, ACAN, ACSL1, ACTC1, ACTN1, ACTN4, ACTR2, ACTR3, ADA2, ADGRE5, ADIPOQ, ADSS2, AFM, AGT, AHCY, AHNAK, AHSG, ALB, ALDH1A1, ALDOA, ALDOC, AMBP, AMPD3, ANP32A, ANP32B, ANXA1, ANXA2, ANXA3, ANXA5, ANXA6, APCS, APMAP, APOA1, APOA2, APOA4, APOB, APOC1, APOC2, APOC3, APOC4, APOD, APOE, APOF, APOH, APOL1, APOL3, APOM, ARF4, ARG1, ARHGDIA, ARHGDIB, ARPC1B, ARPC2, ARPC3, ARPC4, ARPC5, ARSB, ATP5F1B, ATRN, AZGP1, B2M, BASP1, BCHE, BLVRB, BPI, BRME1, BTD, C18orf63, C1QA, C1QB, C1QC, C1R, C1RL, C1S, C2, C3, C4A, C4B, C4BPA, C4BPB, C5, C6, C7, C8A, C8B, C8G, C9, CALR, CAMP, CAP1, CAPG, CAPNS1, CAPZA1, CAPZB, CAT, CCL18, CCN6, CD14, CD163, CD248, CD44, CD5L, CDA, CDC42, CDH5, CETP, CFB, CFD, CFH, CFHR1, CFHR2, CFHR3, CFHR5, CFI, CFL1, CFP, CHI3L2, CHL1, CIMIP1, CLEC3B, CLIC1, CLTC, CLU, CNDP1, COL1A1, COL1A2, COL3A1, COL6A1, COL6A3, COLEC11, COMP, CORO1A, CORO7, COTL1, CP, CPB2, CPN1, CPN2, CPNE3, CPQ, CRP, CRTAC1, CSE1L, CST3, CTLA4, CTSB, CTSD, CTSG, CTSZ, CYBB, DBH, DBI, DCD, DCN, DLST, DPYSL2, ECM1, ECPAS, EEF1G, EEF2, EFEMP1, EFHD2, EHD1, EIF5A, ELANE, ENO1, ENO3, ENPP5, F10, F11, F12, F13A1, F13B, F2, F5, F7, F9, FABP5, FBLN1, FBP1, FCGBP, FCGR3A, FCN2, FCN3, FERMT3, FETUB, FGA, FGB, FGFBP2, FGG, FGL1, FLNA, FMOD, FN1, FSTL1, G6PD, GAPDH, GC, GCA, GDI1, GDI2, GLIPR2, GMFG, GNAI2, GNB1, GNS, GOLM1, GPI, GPLD1, GPX3, GRB2, GSN, GSTM5, GSTO1, GSTP1, GYG1, H1-5, H2AC21, H3-7, H4C1, HABP2, HBA1, HBB, HBD, HGFAC, HK3, HLA-B, HMGB1, HMGB2, HNRNPD, HNRNPK, HP, HPR, HPX, HRG, HSP90AA1, HSP90AB1, HSP90B1, HSPA5, HSPA8, HSPG2, HTRA1, HYDIN, HYI, ICAM1, ICAM2, IDH1, IGFALS, IGFBP3, IGFBP4, IGFBP6, IGLL5, IL1RAP, IQGAP1, ISLR, ITGAM, ITGB2, ITIH1, ITIH2, ITIH3, ITIH4, JCHAIN, KCTD12, KLKB1, KNG1, KRTDAP, LBP, LCAT, LCN2, LCP1, LDHA, LDHAL6B, LDHB, LGALS1, LGALS3BP, LMAN2, LMNA, LMNB1, LOC102724971, LPA, LRG1, LRP1, LSP1, LTA4H, LTF, LUM, LYVE1, LYZ, MACROH2A1, MAN1A1, MAP2K7, MAPK14, MARCKS, MARCO, MASP1, MASP2, MBL2, MDH1, MDH2, MEX3A, MIF, MMP1, MMP2, MMP3, MMP8, MMP9, MNDA, MPO, MSN, MST1, MTPN, MYH9, MYL6, MYO1F, MYO1H, MYOF, NAMPT, NCAPH, NCF2, NPC2, NRP1, NUCB1, OGN, OLFM4, ORM1, ORM2, OTUB1, P4HB, PADI4, PARK7, PARVB, PCBP1, PCOLCE, PCYOX1, PDCD6, PDCD6IP, PEBP1, PF4, PFN1, PGAM1, PGD, PGK1, PGLYRP1, PGLYRP2, PGM1, PI16, PKM, PLA2G1B, PLB1, PLCH1, PLG, PLTP, PLXDC2, PNP, PON1, PON3, POSTN, PPBP, PPIA, PPP1CA, PRDX1, PRDX2, PRDX5, PRDX6, PRG2, PRG4, PROC, PROCR, PROS1, PROZ, PRSS1, PRSS3, PRTN3, PSMA1, PSME1, PTCH2, PTGDS, PTX3, PVR, PYCARD, PYGL, PZP, QSOX1, RAB10, RAB1B, RAB35, RAB5C, RAB7A, RAC2, RAN, RAP1B, RARRES2, RBP4, RGN, RHOA, RHOG, RNASE1, RNASE4, RNH1, RNPEP, S100A11, S100A12, S100A4, S100A6, S100A8, S100A9, S100P, SAA1, SAA2, SAA4, SELENOP, SELL, SERPINA1, SERPINA10, SERPINA3, SERPINA4, SERPINA5, SERPINA6, SERPINA7, SERPINB1, SERPINB10, SERPINC1, SERPIND1, SERPINF1, SERPINF2, SERPING1, SH3BGRL, SH3BGRL3, SHBG, SLC4A1, SMARCD3, SOD1, SOD3, SPP1, SPP2, SPTB, SSC5D, STOM, STXBP5, TAGLN2, TALDO1, TEC, TF, TFRC, TGFBI, THBS1, THBS4, TIMP1, TIMP2, TKT, TLN1, TNC, TNFAIP6, TNXB, TPI1, TPM1, TPM3, TPM4, TTR, TUBA1A, TUBA4A, TUBB, TUBB4A, TXN, TYMP, UBA1, UGP2, VAPA, VASN, VASP, VAT1, VCAM1, VCAN, VCL, VIM, VNN1, VSIG4, VTN, VWF, WARS1, WDHD1, WDR1, YWHAB, YWHAE, YWHAG, YWHAH, YWHAQ, YWHAZ, ZMYM6, ZNF518A

Column: mmc3.xlsx-Sheet1-Abundance_of_plasma_proteins_and_protein_assemblies_based_on_LFQs_of_distinct_Mw_in_plasma_and_synovial_fluid_of_RA_patients
Genes (16): A1BG, AHSG, ALB, C3, CD5L, CP, CPN1, CPN2, CRP, FGA, FGB, FGG, HPX, HRG, SERPINA1, SERPINA3
